Paper: PMC6659583
Source: Rummagene, which extracts columns of genes from supplementary tables. Genes are given as human symbols even where the study used another organism, and not in the table's order.

Column: fimmu-10-01272.nxml--Gene
Caption: in C1 Inhibitor (complement deficiency), which belongs to the main category of complement deficiencies (**Table 2**)  Most registered gene defects with corresponding main category, subclass and PID with minimum 20 patients affectedAgammaglobulinaemiasCGDDGSA-THIESWASFMFHAE (C1Inh)
Genes (5): ATM, BTK, MEFV, STAT3, WAS

Column: fimmu-10-01272.nxml--PID
Genes (5): CYBB, MEFV, STAT3, TBX1, WAS
